Paper: PMC10983984
Gene lists read by software from the paper's tables and supplementary files (Rummagene). Names were converted to human gene symbols, whatever the organism studied; row order is not kept.

Column: media-2.xlsx-S2-Unnamed_6
Genes (57): ADAMTSL1, RBMS3, GJA1, WLS, SRGAP1, BCL2L1, SLC17A5, HOXA9, IGF2BP2, NOG, KARS1, CYFIP1, UBE2G2, SLC8A1, CEBPD, LGR4, CALCRL, SPRED2, PABPC4, STC2, IGFBP5, STARD3NL, BDNF, HECW2, COL1A2, TEAD4, ARID5B, CCDC170, ITGB5, ETFA, TLN2, CRYGS, ARHGAP24, RUNX2, SOST, PRPF38A, TCF7L1, RAB1A, SYVN1, EYA2, RUNX1, TSC22D2, AFF3, ZCCHC24, NPM3, SIRAL2, AHNAK, SLC1A3, DDX23, ECHDC1, RAB35, SMG6, NAB1, SPATA13, PPARD, SMOC1, RRAD

Column: media-2.xlsx-S3-Supplementary_Table_3_Significant_Perturbations_in_Full_CRISPRi_Screen_Benjamini-Hochberg_Adj_P-Value_0_05
Genes (21): ADAMTSL1, CPED1, TCF7L1, FBXW4, GNG11, HOXD10, TSPAN9, ERG, ADCY4, RRAD, ADAT1, DLX5, CXCL12, ARID5B, TFPI2, EIF4G2, PSMA5, RAB1A, CC2D1B, HOXD11, NCOA3

Column: media-2.xlsx-S4-Supplementary_Table_4_Significant_Perturbations_in_CRISPRi_Screen_Focused_on_Predicted_Connections_Benjamini-Hochberg_Adj_P-Value_0_05
Genes (9): ADAMTSL1, CXCL12, RRAD, EIF4G2, PSMA5, SIRAL2, CPED1, ARID5B, TCF7L1

Column: media-2.xlsx-S5-Supplementary_Table_5_Results_of_Alkaline_Phosphatase_Assays_with_Paired_siRNA_Knockdown_in_hFOBs
Genes (19): ARID5B, ADAMTSL1, CALCRL, HOXD10, DLX5, CPED1, CXCL12, EIF4G2, TFPI2, HOXD11, TCF7L1, RRAD, CC2D1B, PSMA5, SIRAL2, GNG11, NCOA3, ERG, TSPAN9

Column: media-2.xlsx-S6-Supplementary_Table_6_Results_of_Alkaline_Phosphatase_Assays_with_Paired_siRNA_Knockdown_in_hMSC-Osteoblasts; media-2.xlsx-S7-Supplementary_Table_7_Results_of_Alizarin_Red_S_Assays_with_Paired_siRNA_Knockdown_in_hMSC-Osteoblasts; media-2.xlsx-S8-Supplementary_Table_8_Results_of_Adipogenesis_Assays_with_Paired_siRNA_Knockdown_in_hMSCs; media-2.xlsx-S16-Supplementary_Table_16_siRNA_Sourcing_Information
Genes (20): TFPI2, NCOA3, ADAMTSL1, TCF7L1, RRAD, GNG11, EIF4G2, EPDR1, TSPAN9, PSMA5, DLX5, ERG, HOXD11, ARID5B, CPED1, CALCRL, CXCL12, CC2D1B, SIRAL2, HOXD10
